Gene lists read by software from the paper's tables and supplementary files (Rummagene). Names were converted to human gene symbols, whatever the organism studied; row order is not kept.

Genes (121): ADCK1 ADCK2 ADIPOQ AKT1 AKT2 AXL BAD BLNK BRCA1 BTK C1S C5 CALM1 CASP1 CAV1 CBL CCL2 CCL21 CD247 CD37 CD3E CD63 CD68 CEBPA CFB CFD CREB1 CRYAB CSF1 CST3 CTNNB1 CXCL2 CYBA CYBB DNAL4 DOK1 DPP4 EIF4EBP1 ERBB2 ERN1 ESR1 EXOG F10 F2R F3 FABP4 FGF1 FLI1 FN1 FOXO3 GAS6 GSK3A GSK3B HSP90AB1 IGF1 IGFBP2 IGFBP5 IGFBP6 IKBKB IL6 INSR IRS1 ITGAX JUN KAT8 KDR KIT KRT10 KRT18 LIMK1 LPL LYN MAP2K2 MAPK1 MAPK14 MAPK3 MATK MDM2 MITF MLH1 MTOR NCF1 NCF2 NFKB1 NFKBIA PDGFRA PIK3CA POLR3D POSTN PPARG PRKAA1 PRKCA PRKCD PRPF19 PTEN PTGS1 PTGS2 PTK2 RARRES2 RCBTB1 RCHY1 RELA RPS27 RPS6KA1 SEMA4D SERPINE1 SLC3A2 SLU7 SNAI2 SND1 STMN1 STX1A TAF4 TBP TIMP1 TNFSF13B TP53 TYK2 TYRO3 USP13 ZAP70
Column: Supplementary_Data2.xlsx-Table_SV-Unnamed_2
Caption: GCNs of SATs and VATs, respectively (Fig. 5A, group a; Fig. 5B, group c; **Table SVI**)  List of the gene products in the LGI3-regulated GCN subnetworks. SUID, set user identification. Name, the official gene symbols

Genes (114): ADCK1 ADCK2 ADIPOQ AKT1 AKT2 AXL BAD BLNK BTK C1S C5 CALM1 CASP1 CAV1 CBL CCL11 CCL2 CCL21 CD247 CD37 CD3E CD5 CD63 CD68 CEBPA CFB CFD CREB1 CRYAB CSF1 CSF3 CTNNB1 CXCL2 CYBA CYBB CYP2S1 CYP39A1 DNAL4 DOK1 DPP4 EIF4EBP1 ERBB2 ERBB3 ERN1 EXOG F10 F2R FABP4 FGF1 FLI1 FN1 GAS6 GSK3A GSK3B HSP90AB1 IGF1 IGFBP5 IGFBP6 IKBKB IL2RA IL6 IRS1 ITGAX JUN KAT8 KIT KRT10 KRT18 LIMK1 LPL LYN MAP2K2 MAPK1 MAPK3 MITF MTOR MUC16 NCF1 NCF2 NFKB1 NFKBIA PDGFRA POLR3D PPARG PRKAA1 PRKCA PRKCD PRPF19 PTEN PTGS1 PTGS2 PTK2 RARRES2 RCBTB1 RCHY1 RELA RPS27 RPS6KA1 SEMA4D SERPINE1 SLC3A2 SLU7 SND1 STMN1 STX1A TAF4 TBP TGM1 TIMP1 TNFSF13B TP53 TYK2 TYRO3 ZAP70
Column: Supplementary_Data2.xlsx-Table_SV-Unnamed_6

Paper: PMC8200805
